Paper: PMC3530087
Source: Rummagene, which extracts columns of genes from supplementary tables. Genes are given as human symbols even where the study used another organism, and not in the table's order.

Column: imm0137-0317.nxml--Gene; imm0137-0317.pdf-1-Gene
Caption: cDNA. PrimeTime™ qPCR assays were purchased from Integrated DNA Technology and are listed in **Table 1**  Primers and probes used for RT-PCRXPNPEP1GAPDHIL-15NKG2AHLA-E
Genes (5): GAPDH, HLA-E, IL15, KLRC1, XPNPEP1
